Paper: PMC5023781
Gene lists read by software from the paper's tables and supplementary files (Rummagene). Names were converted to human gene symbols, whatever the organism studied; row order is not kept.

Column: bjc2016251a.nxml--PC346CvsPC346C-DOC
Caption: PDX tumours and identified differentially expressed genes based on a FDR of 0.05 (see **Table 1**)  Top 15 genes significantlya up- or down-regulated in the parental vs the docetaxel-resistant PDXSPATA21MSMBGRIP2EGFLAMPOTEMAFAP1USH2ATSHRKRT6AZNF407NEBHLA-ACTAG2TMEM176BKRT17
Genes (14): ATP2B4, COL7A1, FADS2, GPR88, HES7, IQGAP2, MARCKS, MT2A, RBM24, SLC30A4, SLCO1B3, TNFRSF18, UTRN, VANGL2

Column: bjc2016251a.nxml--PC339vsPC339-DOC
Genes (15): AFAP1, CTAG2, EGFLAM, GRIP2, HLA-A, KRT17, KRT6A, MSMB, NEB, POTEM, SPATA21, TMEM176B, TSHR, USH2A, ZNF407
